Paper: PMC7055265
Gene lists read by software from the paper's tables and supplementary files (Rummagene). Names were converted to human gene symbols, whatever the organism studied; row order is not kept.

Column: 41598_2020_Article_60931.nxml--Genes
Caption: High-throughput expression analysis of miRNAs is expensive and may require large number of samples**2**  Prediction of miRNAs targeting genes associated with albinismMelanine BiosynthesisTYRTYRP1OCA2SLC45A2Melanocyte developmentDTNBP1PAX3MITFSRYSOX10EDNRBEDN3
Genes (11): DTNBP1, EDN3, EDNRB, MITF, OCA2, PAX3, SLC45A2, SOX10, SRY, TYR, TYRP1
